Paper: PMC7448505
Gene lists read by software from the paper's tables and supplementary files (Rummagene). Names were converted to human gene symbols, whatever the organism studied; row order is not kept.

Column: 12964_2020_598_MOESM2_ESM.docx-0-Gene
Caption: Kit (Takara), with β-actin as a reference control. Primers are listed in supplementary Table **S1**  Additional file 1: Supplementary Table S1. Primer sequences used for RT-qPCR analysis
Genes (12): TLR6, SOX2, TLR3, TLR5, TLR9, TLR8, TLR7, TLR1, NANOG, TLR2, POU5F1, TLR4
